Paper: PMC6858651
Source: Rummagene, which extracts columns of genes from supplementary tables. Genes are given as human symbols even where the study used another organism, and not in the table's order.

Column: 12920_2019_603_MOESM4_ESM.xlsx-ST1-Supplementary_Table_S4_Specific_Splicing_Events_of_ST1
Caption: We performed the same strategy to identify 81 splicing signatures in GBM subtypes (ST1: 1**4**)  Additional file 4: Table S4. Specific Splicing Events of ST3
Genes (14): KIAA0930 DHRS4L2 DST NIN DDAH1 SELENOF USP4 CAPN2 C19orf53 IREB2 SSB CRYAB RALGPS1 SCNM1

Column: 12920_2019_603_MOESM4_ESM.xlsx-ST3-Supplementary_Table_S4_Specific_Splicing_Events_of_ST3
Caption: We performed the same strategy to identify 81 splicing signatures in GBM subtypes (ST1: 1**4**)  Additional file 4: Table S4. Specific Splicing Events of ST3
Genes (62): ATG12 COPS5 VPS29 ZNF571 SRSF5 CD74 UNKL RPS27L MADD DDX42 CHMP2A AIFM2 ASPH BRD9 THOP1 TBCD HNF1A PIN1 LRPAP1 HSP90AA1 RABGGTB RPL39L ARHGEF4 EIF2B1 PSMD7 CSTPP1 FERMT2 ZSCAN18 HPS5 TSPAN17 SCARB1 FBXW9 CDKL3 EOLA1 HEXA RAD52 ST3GAL5 HAT1 TBC1D7 PHF12 KIF20B ATG4B FOSB MRPL21 ELAC1 SLMAP ACAA1 TMEM41A TPPP3 APIP RAD51C TOR3A DNAJC16 FBLN1 PKIG AFG2B MPDU1 ADAM15 PSME1 POLR2J UQCRC1 AAMDC

Column: 12920_2019_603_MOESM3_ESM.xlsx-pST1-Supplementary_Table_S3_Specific_Splicing_Events_of_pST1
Caption: generated to display a total of 1175 splicing signatures (pST1–7: 265, 50, 5, 4, **3**)  Additional file 3: Table S3. Specific Splicing Events of pST7
Genes (240): KTN1 GFOD1 AP4M1 CCDC88C PTPRK GUK1 RPL32 ZNF280D CRAT FKBP11 EML3 TCAF2 ZNF675 MPI POU2F2 PLCE1 GALNT11 FAU TRAK2 SEC23A CIRBP MAGED2 ATP5MJ RPL13 KIF4A VPS50 RPL39L ZNF726 DBP ZNF677 CAMKMT PIK3C3 NPIPB3 RUFY3 SPG21 HS1BP3 FXYD5 UXT ZFYVE28 AP2S1 KIF13A THADA DAZAP2 NOSIP ZNF875 TNKS ABLIM2 DPP6 ZSCAN20 UPK3B MCRIP1 ERO1B ASPH RSPO1 SLC39A11 RPS15A ARHGDIA TTC39A CRYZL1 TM9SF1 DST RPAIN NDUFB3 NUDT1 EXOC7 DGKE CARF SETD4 PLEKHB2 ZNF83 TM2D3 DYRK1B HADH WLS ARL17B DNM3 NPHP1 UNG LEPR SMIM29 ZNF283 HNRNPA1 CFLAR RPL27A LCLAT1 TRIOBP DEPDC5 VAMP2 FBLIM1 EIF2B4 NDUFA3 CHCHD3 ACVR1B ACYP2 RPL17 RPSA HPS1 GLMP RDH13 GRIA3 HDAC8 SEC14L1 MAP2K5 RNF220 RCAN1 ELK4 SNX1 ADAMTS2 LRRC37A3 LMNA EGFR RASEF ITSN1 UBA52 KIAA0513 MYO10 SMAD2 CCDC40 EIF5A RBSN CHID1 MACF1 ATP5MC3 ZCCHC8 CFAP92 NAAA MINK1 GINS4 RPL29 PLIN2 SLC39A1 CEP76 ZNRD2 GTF2IRD2 S100PBP WAC OXR1 RPGRIP1L RPLP0 ASPSCR1 BRF1 CD99 RPS27A RPL8 WDR74 ZNF169 QKI KIF20B ADH5 ZKSCAN7 ZEB2 TCF4 UBE2V2 LIMCH1 DUT RNASE1 UBE2D4 PAPOLA RBM33 NIN USE1 ZNF585A RPL3 RC3H2 TIRAP AGPAT4 RPL34 LHPP SYNGR1 ANAPC11 TUT4 GATB MORF4L1 PDLIM5 INF2 SDCBP ABL2 PSME3IP1 KDM4C ZNF616 RPL27 ABCC5 MAN1C1 CEP250 CSMD2 ZNF527 NCOR1 SERAC1 GTF2H1 RPL30 HARS1 CHCHD7 ZNF20 SOD2 EEF1A1 AIFM1 GGNBP2 WWP2 ANAPC13 DIPK2B HNF1A CD63 U2AF1 LRRC36 TKT UBE4B SLC16A3 ESCO2 ZNF724 TNS1 ZNF483 IMPA2 RPL21 RPS7 DPP9 GPR107 UBE2V1 GFAP PCM1 EIF3M TBC1D8B SELENOF ATP5MK MVB12B DTD2 VWF ASH2L SHPK TMEM33 FLT4 RPL6 SNX5 SUPT16H YIF1B LRP1 DNAAF4 HGSNAT MAP7D3 RPL14 EFCAB11

Column: 12920_2019_603_MOESM3_ESM.xlsx-pST2-Supplementary_Table_S3_Specific_Splicing_Events_of_pST2
Caption: generated to display a total of 1175 splicing signatures (pST1–7: 265, 50, 5, 4, **3**)  Additional file 3: Table S3. Specific Splicing Events of pST7
Genes (48): KDM5A CXCL12 MANBAL RPL23A AP3B2 RPS19 RUFY3 IDS PIH1D1 PPIA RPS4X FBH1 NIT2 POLR2F CCNJL C20orf96 RPS24 PARP8 MAD2L2 ZNF195 NDUFC1 ATG4B PARL HDGF PEA15 MACF1 SCD5 TBCB KCNIP1 PSMB7 ME3 RHEB CMSS1 CSTPP1 GRIK2 HOPX MSI2 SCNM1 ITGA7 COX6C NALCN COPS8 NDUFV3 SDR39U1 UBE2D2 RGS3 RPL35 ARHGEF25

Column: 12920_2019_603_MOESM3_ESM.xlsx-pST3-Supplementary_Table_S3_Specific_Splicing_Events_of_pST3
Caption: generated to display a total of 1175 splicing signatures (pST1–7: 265, 50, 5, 4, **3**)  Additional file 3: Table S3. Specific Splicing Events of pST7
Genes (5): LSM5 SAT1 ZNF195 STX5 CITED2

Column: 12920_2019_603_MOESM3_ESM.xlsx-pST5-Supplementary_Table_S3_Specific_Splicing_Events_of_pST5
Caption: generated to display a total of 1175 splicing signatures (pST1–7: 265, 50, 5, 4, **3**)  Additional file 3: Table S3. Specific Splicing Events of pST7
Genes (349): MYO1D S1PR3 SIRT2 MTRFR SSR1 ISY1 VTI1A ZNF816 RC3H2 SETD3 PPP1R12B DCTN5 MTX2 ZNF677 DDHD2 GNAI2 CEP63 SCAF11 TCF4 ERLIN2 PRMT1 SCP2 PRKCE BMERB1 BBIP1 KLHL27 CCT3 WAC EPHA3 WASHC3 DIAPH2 SLC35A2 ULK2 STAU1 EFR3B ARMH3 RBM43 BOD1L1 NSRP1 TMTC2 TSNARE1 UBE2D4 MRTFB NOVA1 MCCC1 TVP23B TNKS GSK3A AIDA RNF6 CD59 TMEM67 PCSK5 PHC3 CRB2 LDLRAD3 CCDC186 UBE2V2 NKAPD1 CS SPG21 KMT2E SEC31A NAA60 MLXIP ZNF614 MRNIP KRAS CHMP7 LIMS1 FAM120C RANBP3 MXRA7 SSB EEIG2 SERINC3 MAPKAP1 PDE4D PPP2R5C FNTB FDFT1 ASXL1 ZNF470 TRIM69 RBM7 TMEM59 CALCOCO2 POLR2J2 ZNF493 FRMD3 ZC3HAV1 DBF4B PLS3 QKI TIPRL EDEM2 BMP2K NFASC MYO19 EIF2A IPO13 CFAP97 EIF3C EGFR MTIF2 PRKACB RAD51B CNOT1 PCYOX1 SYT17 SLC4A8 CRCP ACTR10 AZI2 NASP ABCE1 MSI2 TSR1 MCAM PLEKHB2 PTPRJ ARAP1 DIP2A TBC1D16 ST8SIA4 ZNF544 EIF4E KLHL21 HS2ST1 ZNF706 ZNF7 ZNF397 WBP2 ZNF266 TMED2 SLC11A2 RIPOR2 CDK10 PFKM FMC1-LUC7L2 DIXDC1 RELL1 FEZ2 PCDH1 ZNF765 PKM ZFP14 HARS1 SYPL1 GPM6A RAB5C CHD2 HSD17B4 SAMD4B PACRGL GALNS RAB3GAP1 MSRB3 CDC14B FAM13C NEU3 ARHGAP27 LSM12 GALNT15 CD55 TXNDC9 PHF12 NUP85 CFLAR TMEM8B ITPRID2 ZSCAN30 HIVEP1 STRADB TMEM263 AIFM1 RPN1 ZNF91 HNMT NIN CARD8 RBM39 HAUS2 MRPL45 TUBB3 CCND3 BMP1 FBXO16 TKT PAPOLA FIP1L1 ANKRD10 ICA1L NKIRAS2 ARHGAP11A FKBP3 SLC39A1 NFAT5 PRTFDC1 SUCLA2 TPM1 AKT3 POMGNT1 NIPA1 DHX30 LSM14A PPP1CC HEXB EXOSC10 ARL6IP5 HEATR5A ADGRG1 TIMP2 AUTS2 CPSF4 HSP90AA1 SYNPO2 PRKCA CENPN SPOCK2 CAMK1D GPATCH8 SLC31A1 ZNF880 PCTP FBXL18 SAR1B MIPOL1 MDFIC SEC14L1 RCOR3 BICD1 GTF2H2C MAX NRP1 TARDBP WDR4 ATF7IP LIMA1 ZNF254 NPIPB3 VDAC1 ZNF519 LTBP3 SPIN3 MFAP3L HGF MOBP SLC35E2B CACNB1 AAK1 EIF5A SPTLC1 GSTCD MAST4 MPHOSPH9 ZNF714 CNOT9 RACGAP1 PSME3 CCT4 LATS1 TRIB2 ARSK SLC30A5 ZNG1E EXOSC9 NFIB MCF2L2 DNAJB1 SPOP IST1 POLH VAMP3 SH3BP1 CLBA1 REEP5 DDB1 BCL7B LDHA KIAA1328 STAG1 SKA2 IK ABITRAM BTBD7 STXBP4 FADS2 NARF DNAJC16 PCBP2 CALM2 ZNF264 CREB3L2 ANTXR1 ZNF24 LIMK2 RASSF1 POLR2C HSPA14 PDSS2 FAN1 SEC24A RCAN1 DLGAP1 RPLP0 RBM41 IREB2 BLOC1S6 PBX1 ZCCHC8 CAMK1 GLOD4 GTF2H1 GIT2 B3GALNT2 PANK2 SDHD PC RO60 PLXNC1 SRSF1 FMO5 PLEKHA8 NF1 TDP2 CCDC144A OCIAD1 AHNAK CPED1 CDC42 RFX7 SNX11 KCNN3 COLGALT2 ACIN1 CAPN2 SEC24D RANGAP1 MTCL3 PARPBP MTFR1L STAT1 ARL17B COX11 SLC35D1 ATF7 PHACTR1 TCP11L2

Column: 12920_2019_603_MOESM3_ESM.xlsx-pST6-Supplementary_Table_S3_Specific_Splicing_Events_of_pST6
Caption: generated to display a total of 1175 splicing signatures (pST1–7: 265, 50, 5, 4, **3**)  Additional file 3: Table S3. Specific Splicing Events of pST7
Genes (187): ATP1B3 SLC9B2 TTC7A CERS5 MAP3K13 ZNF511 TPM3 MARK4 SQSTM1 STK32C BUD23 PPIH BACC1 GET1 MAP4 CD47 RPS27A CLTA SLC25A24 NSMF ENSA SEC16B MPC2 SSR1 COPRS GNG2 VKORC1 PDK2 BSCL2 AP3S1 RPL26 FKBP1A RAB11FIP3 RNASE1 CLTB MRPL10 SYNJ2 SEMA4D ABCB9 KCNMA1 ANXA7 MRPL34 MYO1D CIBAR1 INPP4A RPN2 RPL22 DCTN1 GBGT1 PDE4DIP IFT81 CBR1 PCYT1A CEP44 TPM1 SMARCE1 ADAM17 INO80C COX4I1 SEC61B MAGI1 PNKD NDUFB2 THOC3 DOCK7 KLC1 VDAC3 BORCS8 PACS2 GLS CSNK2A1 NCAPG2 SLC39A8 MEAF6 ZNG1A RHOC NAP1L1 ARHGEF7 GSTO1 PKM HEXB MACF1 PSMB5 ATP6V0A1 ASPH CASP8 CCT2 LRCH1 SUCLA2 TIAM2 COMMD6 ABHD12 HMGB1 APBB1 PDIA6 DST NDUFA5 ECT2 XRN1 HS1BP3 SNU13 GYG1 SEC23A EPB41 NTMT1 TMEM9 NRG4 ADD1 CYB5A CAMTA1 PIGX ACAD8 PFN2 KALRN EXOC7 CGAS ADAM9 DTNBP1 IFT38 HM13 PFDN5 TPI1 COG6 POLR2F ATP11C JUP DTNA ADCK2 RPL28 CNIH1 SLC66A2 MKRN1 PKMYT1 UTP23 PRDM2 CXCL12 GNAS CYB561D1 ABI2 TAF1D NDUFA13 PEX11B RAB3GAP1 CRB1 AP2M1 DYNC1I2 SH3GLB2 TXNL4A PSAP PSMG2 INPP4B C15orf61 ZNF688 DVL1 MCTS1 PLPP1 PHLDB1 USP5 HS2ST1 RPL38 CINP FRMD4A BAIAP2 TECR DHPS CDC42 ROM1 PTMA DLGAP4 PHF21A RAD51C ERGIC3 CNKSR2 IL1RAP NAAA EFHD1 GRAMD1A SRSF7 ARFRP1 MZT2B DNAJC17 MFF KRT222 DBN1 ARFGAP1 ESAM TRMT9B

Column: 12920_2019_603_MOESM3_ESM.xlsx-pST7-Supplementary_Table_S3_Specific_Splicing_Events_of_pST7
Caption: generated to display a total of 1175 splicing signatures (pST1–7: 265, 50, 5, 4, **3**)  Additional file 3: Table S3. Specific Splicing Events of pST7
Genes (260): BLVRB EOLA2 MITD1 GANAB UGGT1 GUSB PGM2 NDUFB8 AR NT5C3A DNAJB6 PDE7A FKBP5 ACAD9 TGOLN2 CLTB PPP2R3C TUBA1B TJP2 PSMA6 ERH IFT20 CCDC57 COX6C ZNF226 DTWD1 FADS1 TRMU RPS6KB2 MTMR14 TGFB3 ZFYVE26 MPV17 ZNF318 ZFAND6 TMEM138 TSPAN9 NECAP2 ZNG1E SNAP23 UBR4 ATP5F1C TTLL5 TCEA1 PDCD5 USP40 IMPA2 EIF2B1 FUCA2 MADD MOB1A PFKFB3 NOAZFP DPCD LIMS1 IL18BP ZC3H15 ACTA2 RPL30 RAPGEF6 KDM4C CMPK2 PIP5K1C SNRPD3 NPL CFAP298 DOCK8 TUBB6 TMEM243 NTRK3 CNOT10 CDKL3 INPP5B WDR36 EEF2K TMEM161B NAE1 TPM1 CC2D2A FTH1 PAF1 SYNGR1 ACP2 RBIS ZNF706 IFRD1 COPRS JKAMP BLTP2 TINAGL1 LRP11 ARHGEF10L ASRGL1 CFAP36 LGALS3BP MCCC1 IFI44 BET1 COX4I1 EMC4 CD81 FBXO4 INO80C PEF1 TAF5L KIAA2013 GALNS RPL31 IFITM3 B3GAT1 PPIH URM1 TPM2 LTN1 ACTB ENG ACAT1 NDUFA10 MDK HMGN1 TRIM9 RPGR RPRD1A SVIL NUDT22 SYTL4 PDE2A ABCA2 ANAPC11 TMEM134 NDUFA3 CDK2AP1 ARHGEF10 BCL7C CHORDC1 MKNK1 ACAA1 PTGR1 MYEF2 BIN1 CBR4 APPL2 LRBA COMMD1 MAPK14 TMEM50B PDE4DIP GMPPA PLB1 SNRPG HEXA DOP1A TMEM101 CDH5 ELMOD2 PPFIA1 SERGEF TAGLN LAT2 SET ITGB1BP1 FCER1G ANKRD6 FBXL12 ARPC2 ATP8B2 ZNF544 ILF3 IRF9 TBCD GPAM EGLN2 SPCS1 NDUFB1 EDEM1 PKIG DERA RHBDD1 CENPT SLC44A2 PPP2R1A MRPS17 SETMAR PARP9 SETD3 SPIDR FBLN1 DYNC1I2 TYK2 SUGP1 ACP1 TBCB ELP6 GTF3C5 FGFR2 OTUB1 TMSB4X BCLAF3 ETHE1 ZNG1A NDUFB2 RHOC MRPL20 HNRNPH1 ARRB2 HPS5 CLU RBM25 TNFRSF1A ZNF528 CD33 SGK1 NME1 SEC31A SLC36A4 CBR1 CTPS1 PCDHA2 RTCA CTSL SNRPA HSD17B7 MAPK8 RBMX2 FSAF1 FXN AFF4 LMF1 REXO2 NIP7 APOC1 MRPL42 CETN3 PSMG4 CIBAR1 NDRG2 SGCE PRMT2 FN3KRP IQCJ-SCHIP1 LDHA SAMHD1 RBM4 IFI27L2 NAGK PTPRC GSN MSMO1 CCDC90B ENDOV CIZ1 NAALADL1 RWDD3 SAFB2 TMX3 UXS1 BLOC1S2 COG5 UQCC1 HAUS6

Column: 12920_2019_603_MOESM5_ESM.xlsx-Sheet1-Supplementary_Table_S5_Correlation_between_Splicing_Factors_and_pST1-specific_Splicing_Events_coeffcient_0_45_or_-0_45
Caption: factors including cancer promoters (CLK2 [37], ELAVL1 [38], HNRNPA2B1 [14], HNRNPH1 [39], PTBP1 [13, 1**5**)  Additional file 5: Table S5. Correlation between Splicing Factors and pST1-specific Splicing Events (coeffcient > 0.45 or < − 0.45)
Genes (21): SRSF10 RBM5 HNRNPA2B1 RBFOX2 SRSF5 HNRNPH1 SRSF7 RBM10 RBM6 ELAVL1 RBM4 SNRPB SRSF3 SRSF2 QKI CELF2 SRSF9 MBNL2 CLK2 PTBP1 RBM11

Column: 12920_2019_603_MOESM5_ESM.xlsx-Sheet1-Unnamed_2
Genes (129): ZKSCAN7 RPL39L ZNF875 DAZAP2 CHCHD3 PLCE1 TUT4 RASEF SPG21 LMNA DIPK2B ANAPC11 KIF20B FLT4 AP2S1 RBM33 SEC14L1 ARHGDIA SNX5 NAAA ASPH ITSN1 LCLAT1 CFAP92 SLC16A3 GFAP FKBP11 CIRBP ZNF280D RCAN1 ELK4 ZNF20 MCRIP1 PTPRK AIFM1 WLS ERO1B RC3H2 RPL27A TM9SF1 HGSNAT MACF1 RDH13 S100PBP ASH2L CEP76 ZNF169 IMPA2 ZSCAN20 HNRNPA1 GTF2H1 LRRC37A3 ZNF83 TTC39A SERAC1 ZNF283 MVB12B GINS4 INF2 TBC1D8B DPP9 YIF1B CRYZL1 LIMCH1 ABCC5 ABLIM2 DPP6 ZNF726 DUT TNKS ZNF585A CHID1 UNG UXT CCDC88C EGFR ADAMTS2 SETD4 PSME3IP1 RPL32 DST SEC23A SOD2 ZNF677 GPR107 GLMP ZNF616 ZEB2 HNF1A NDUFA3 ESCO2 MAN1C1 EEF1A1 ZNRD2 SYNGR1 ZCCHC8 MINK1 PAPOLA TM2D3 ZNF483 DNAAF4 SMIM29 RPL34 KIAA0513 GTF2IRD2 UBE2D4 DBP MYO10 FBLIM1 U2AF1 KIF4A DNM3 RPL30 MAP7D3 HDAC8 PLEKHB2 TMEM33 EFCAB11 GUK1 QKI RBSN DTD2 ZNF724 NIN ZNF675 RUFY3 UPK3B HARS1 LRRC36

Column: 12920_2019_603_MOESM6_ESM.xlsx-Sheet1-Supplementary_Table_S6_IDH-status-related_splicing_events
Caption: chosen (FDR < 0.05), and a total of 840 splicing events were observed (Fig. **6**)  Additional file 6: Table S6. IDH-status-related splicing events
Genes (719): TUBA1C MAP3K13 IFI27L1 CLU PPARD EEF1D MXRA7 NCOR1 PDCD5 CIBAR1 STAG1 DECR1 SSH1 COMMD1 SHPK ATP8B2 ATN1 PAPOLA SESN3 NFAT5 COX6C TMLHE PKM SNX1 ERGIC3 SMIM12 H2AZ2 ANAPC15 SSBP1 PRTG MCF2L ALKBH7 FNBP1 TMEM135 ACTR10 MAPK8 NKIRAS2 DAZAP2 MAGT1 MAN1C1 ZNF606 GALNS TRAPPC3 NDUFB9 HUS1 GNG2 ABCB9 TMSB15B DOCK10 BLOC1S1 SEC61G ZNF586 MRPS24 CCDC66 ZSCAN18 METTL5 GSTCD NDUFA3 DMAC2L RPS9 SEMA5A FAM234A CHCHD3 ARHGEF25 WDR81 MCF2L2 OGDH GRK6 SNRPF CCNC KCNIP1 VEGFA CRADD SSC5D KXD1 MED17 IL18BP TUBA1B NAAA LSM14A IFRD1 ZNF724 UBE2V2 MLST8 GSTZ1 IAH1 UBE2F ROR1 TUT4 CHCHD5 TPM3 ZNF585A BBOF1 NOX4 EGFR CISD2 DST HMGN1 SPAG16 ATP6V1D CD33 LAMA5 NRP1 WNK1 TKT MPDU1 PSMD5 CALHM2 EBPL MBP LRRC36 TMEM243 ELK4 ELF2 ATP5PF CIRBP AP4M1 SIVA1 ACSL6 ZNF20 ABCD3 CLN3 PNKD CDCP1 CALM2 IMMT PDE4DIP SNU13 ALG1 PTPRC TBC1D1 B3GAT3 MEAF6 AGGF1 RSPO1 PFKP TMEM144 BUD23 SAR1B MGAT1 BMERB1 INPP5K CAMKMT CREB3L2 PTGR1 CHORDC1 ATP10A AR NUDT22 NPC2 CERS5 SNRPN QKI ELOC GET1 TTBK2 RNF130 GRAMD1A TIE1 TRAP1 CASP8 SPIDR USE1 FKBP5 CNOT10 MTERF3 MSRB3 ZNF347 ZSCAN20 SAP30BP DENND2A CPEB4 EPHA3 CEP135 HAT1 PRXL2A ASPSCR1 TARDBP MOB1A GOLM2 NPIPA5 TMEM205 SLC27A1 CITED2 SOD2 SGK1 PIK3R2 MAP2K5 CRYAB OCIAD1 SLC39A14 HEATR1 FCER1G ELAC1 EMC4 NDRG2 TWSG1 INPP5B EPS15L1 S100A10 ALG10 ASPH MOCS2 CEP250 TSLIG3B TBCD SLC16A1 SFXN5 ITGB1 LYRM1 TAGLN BLVRB MCAM ATP11C CHID1 NECAP2 GUCY1A1 ENSA ZNG1A GINS4 NDUFA13 OXR1 SLC37A3 VPS45 SHISA5 ARAP1 AP3S1 CD63 NSG2 HSD17B4 DNAJC2 ZNF195 LCLAT1 AKAP13 ABITRAM UBE2J2 NAA15 NUDT6 GYG1 LSM6 ARL6IP5 KIF1B WASHC3 BCAP29 FBXO4 PFKFB3 CREM RBBP4 GPD2 UBXN6 NUP43 KIAA1328 LAT2 HS1BP3 RPF1 ARGLU1 IFT172 COPZ1 MAGED2 TAGLN2 PALLD PHACTR1 TXNDC9 ANAPC11 DYNLT2B ABI2 SLC25A26 IFT20 PCSK5 ATP5MK ITGA7 PDGFRA TNIP1 TBCB RPSA AKAP6 PDPK1 IKBKB PGD KDM2B MRPL39 PHLDB2 HAUS7 SLC9A1 ALDOA KIAA0513 CSMD2 HINT1 IKBKG SARDH IL1RAP PPP2R1A ITM2C PSMD9 KLHDC4 RPL39L ATP5MG CRIP2 ZNF365 SERPINH1 LRCH1 RASEF BUD31 PKN2 NSFL1C NFATC3 SKA2 CNRIP1 IK ZNF318 TTC8 BIN1 CRCP GPNMB TTLL5 SPOP CD320 ABCB8 DNAAF4 MVB12B TUBB3 CNOT9 POFUT1 SEC16B REXO2 ABCC5 ATG13 PKIG S1PR3 PDIA6 FABP5 QNG1 NEU3 CALM3 OSBPL1A RNF180 PTPRS OSTC MSI2 TNRC18 SDR39U1 RPAIN S100PBP EML3 NPL CNOT2 RBM33 COX7A1 PCNX2 SEC24D MARK4 TIPRL ANXA7 NAA35 WDR20 FEZ2 SSBP4 PPME1 SLC52A2 ARPC1B CD81 FAM86B1 RPL34 VMA21 SUMF1 SLC39A11 ELMO1 TCTN3 ZNF410 ELP4 NGLY1 BTF3 INF2 MAPK1 CAPN2 IFITM2 PPP4R2 SLC39A3 TRIM69 RPS27A DCAF4 SLC1A2 HSD17B7 RTN4 ISCU YIF1B CBR4 MRPL20 MSH2 ZNF483 VSTM4 KRT222 NDEL1 ACYP2 RUVBL2 PLS3 NIN ADGRA3 CCDC25 ACOT11 MCUR1 ERGIC1 UNG ZNF430 RPL26 RPL21 SEC14L1 NME4 ACTB CD276 DAAM2 SNRNP40 RNGTT FXYD5 MMAB HM13 MMADHC SLIRP PARP11 ABL2 SVIL DCN IDS PROSER3 WWOX DNM3 POLR2F TCF4 TECR TMUB1 DBP PCNX4 TMED2 PYGL FAM193A APOC1 UBE2E3 PSMG2 TADA2A LGALS3 PSMG3 SIRT2 RAP1B PIK3C2A MATCAP2 SPTBN4 PTCH1 RPS19 RAB6A FBLN1 FOXP1 FAABTP TXNDC15 PARD6B DDX19B MPV17 AIFM1 OAS3 ANKS3 CARD6 FTH1 SEC11A TMEM138 TNFRSF1A AGAP1 SSR1 DYNC2LI1 MS4A4E MPHOSPH6 GRIA3 COA5 TAF12 DYNC1I2 RPP38 SETBP1 RPL27 NME1 MAST4 RUFY3 TBC1D7 USP37 FDFT1 MZT2B CDC42 TMC7 FANCD2 SLC44A2 KREMEN1 TMED1 RASSF8 NTRK3 PXMP2 MGST3 GSN IMPA2 CLTA DYNLT3 RGS3 SYNGR1 GOT1 FCHO2 TMEM59 GNPTG FIP1L1 NEDD9 OTUB1 KIF4A AK1 EBNA1BP2 USP4 RBSN SP140L MTHFD2L RPS15A PAM16 SELENOT SNRPA TTC7A RPL32 NAE1 PTPA TGFB3 GLMP IFTAP ZNF169 NUDT1 ENG SNRPD2 GTF2IRD2 AHI1 SYNPO FAM107A ANO6 NPIPB5 LHPP VRK3 HGSNAT KDM4C CAPZB MRPL42 KRABD4 PPP1CC FBXW7 NEXN ZC3H15 TUBB6 ZNF569 L3MBTL2 MYL6 ATF7IP FN1 NDUFB8 COMMD4 TMEM14B UQCR11 DIS3L2 SGO1 EHMT1 LGALS8 LDHA MLH1 RBP1 TAF5L CCDC163 TNKS TRAK2 CRELD2 FILIP1L SET FLT3LG UGP2 PTS AKAP9 UPP1 TTC39A PADI2 FKBP3 TNS1 FGFR2 TPM2 SPG21 NAA60 SEC23A SLC35D1 EEIG2 NMD3 RCAN1 RTKN SLMAP SYT17 EXOSC10 TJP2 FAM221A RNF220 NRP2 IFT25 AP2A1 PEAK1 NDUFB2 ANGPT2 FLAD1 TPM1 LCMT1 B3GALNT2 COX20 CHEK1 TBC1D8B PDP2 NDUFC1 SSB CPSF4 GUK1 DNAAF5 EEF1A1 PLIN2 RC3H2 LAMA4 IFT43 IFI27L2 AP1B1 DOCK8 SMIM7 MCMDC2 INTS8 SNRPD3 CHD7 INO80C MORF4L2 LAMTOR2 ST7 LIMCH1 GTF2H1 MPRIP RBIS MAP1A CIZ1 EDEM1 ABCC9 TCP11L2 SUGCT PDLIM7 ISY1 MYO10 GALNT10 VPS13B NAALADL1 RALGPS1 HAUS1 TCAF2 PSME3 ADAMTSL4 CSNK1A1 ACOT9 TMEM242 MCCC1 C5orf63 CTSC AKT3 ASB7 APP SEC31A CAMTA1 IFITM3 FBXO44 CENPK SHF SUMO3 APBB1 SUGP2 UBR4 RPL30 LAMTOR1 UCK1 NFAM1 MORF4L1 PLEKHB2 TPM4 ZNF283 OLFM1 MTMR4 TPPP3 UEVLD ABCE1 UAP1 GID4 CRYZL1 CYB5D2 H2BC15 APOD CKLF SDF4 NDUFS3 TMEM44 TMUB2 NRCAM ETHE1 COX4I1 RPL23A RPL27A PRMT1 DISC1 KPNA5 MFSD1 CS RHBDD1 GREB1 DONSON AIG1 THADA CXADR VPS8 XYLT2 PSMA2 NDUFA10 ZFYVE28 MINK1 TP53 CRB2 CFAP97

Column: 12920_2019_603_MOESM2_ESM.xlsx-Sheet1-Supplementary_Table_S2_Prognostic_Splicing_Events_in_GBM
Caption: the PSI of splicing events and OS (Additional file 1: Table S1, Additional file **2**)  Additional file 2: Table S2. Prognostic Splicing Events in GBM
Genes (796): CD276 TMBIM6 DDAH1 NSUN2 RABGGTB CHCHD3 QPRT TCF12 TMEM184B ELAC1 RPS27L MRPL11 COQ2 C5orf63 RAE1 TIMM13 SERPINE2 EIF6 CTDNEP1 CUL1 RFC4 HNRNPH1 EPN2 VKORC1 MAP4 PKM EXD3 TMEM33 HSD11B1L PITPNA PCMTD2 VHL GAS7 ZNF264 RBM38 TTLL3 MECP2 TPPP3 BFAR CLEC16A CRYZL1 NARS1 TMX2 SLC38A7 PPP3R1 DMAP1 AAMDC PCYT2 MAPK3 ERGIC1 ANGEL2 PIAS2 WSB1 HAT1 LTBR PKIG COPS5 PAIP1 POT1 EOLA1 TMEM9 BAIAP2 NDRG1 LUC7L C12orf57 NDUFV2 DCN BCAP29 POMGNT1 DZIP3 ACTR8 CD46 SCARB1 GGNBP2 SMC4 ATP1A2 SRSF5 LYSET POLB PDPN TMEM243 COPRS AGAP3 CAST RPL32 TMEM179B TAB1 CCDC61 SERPINB6 TSLIG2 ZNF250 OCIAD1 PTRH2 SLC39A13 TRAIP TSG101 HARS1 TNIK UNC5C HEBP2 BIRC5 RNF220 DAZAP1 PDCD6 NUP107 DGCR6L MAX UQCC1 PAM UBE2D3 TOMM5 FAM193B KRABD4 CFLAR MRPL10 HNRNPA2B1 CSTPP1 MFF MMS19 RPS24 STAU1 TYMS CLCC1 PMS2 GFM2 CDK10 SAMD4B DST ELP2 LIMS1 ARHGEF1 GDPD1 EEF1D ACY1 MYCT1 NUSAP1 NDUFS4 NECAP1 APEH SMIM12 FYN WDR44 MDH2 ABHD10 GUSB ASH2L TBCA SUMF1 ANXA2 THOC3 ADIPOR1 CHMP2A RAB3GAP1 CC2D1B SERBP1 TBCD DNM2 ABCB9 ARMH3 EOLA2 MIA2 MEGF10 G3BP1 MADD ZFTRAF1 ECE2 PAM16 CCT6A EPHX1 TCTN3 SCNM1 EIF2AK2 SYDE1 ATG4B TP53 ELP3 BSCL2 DNAJC16 XYLT2 ATF5 CARS2 ATG12 ZFPL1 CGAS MLST8 RPL29 IFNAR2 BTN2A2 POLR2J CLN3 PABIR2 SPP1 PGS1 NPRL3 PHF12 ETFA ZFAND2B DBN1 ALDH1L2 PRDX3 CCNY ATP5F1C ZNF675 PRSS23 CHI3L2 RGS10 RBSN IFT22 DCLK1 PEX2 PICALM DYNC1I2 SCRN1 AGK OLFM1 TRIM24 PRKRIP1 COPS3 CALCOCO2 TBCE FBLN1 PHACTR1 FOSB MBP SIAH1 ZEB2 CACFD1 MCRIP2 MGME1 DBI STARD3NL ARAP1 LRPAP1 ATP6V0D1 TBC1D13 ANGPTL4 RPL31 APP TMX3 RUFY2 RAP1B ARPP19 NOL12 EIF3B PITRM1 CRYAB STOML1 ST13 CRCP POLR2F TOR3A CREB1 GATB TFG CNOT4 ITPRID2 NDUFB3 SLC4A8 FADS1 SUMO1 MYO19 MAP4K4 ZFYVE26 TMEM258 HSD17B10 THOP1 SPNS1 IFNGR2 TOR2A KCND1 BANF1 MEN1 ALCAM ATXN3 CCDC34 GGPS1 GTF2A2 SYF2 MGST3 RANBP3 ZNF365 MDM2 LMAN2 NME6 ZNF606 POLR2E ARPC1B DLD APIP HS1BP3 UTP23 CD44 GOLGA7 PML PGAP3 CCPG1 ARL1 PPIE NUCB1 CELF6 C1orf198 TRIO HS2ST1 U2AF1L4 KLHL12 VEGFA PSME1 PATJ NPIPA5 TBC1D1 EXOC7 TMED1 CTNNBL1 GTF2I CTSS DUS2 DHX30 MSRA HPS5 C19orf53 BCL6 PDE4D SHISA5 GMFG FERMT2 IREB2 ZKSCAN5 GHDC VRK3 FBL GALK1 MRPS21 PLRG1 DRAP1 METTL25B LCA5L CAPS ATP6V1C1 MCM3 TTLL11 RPL23A EIF2B1 TSLIG1 PSMA1 TVP23C RPL36 IFI27L1 THYN1 FAM47E TRAM1 VEZT TATDN3 CACNA2D1 RCBTB2 ADAMTS4 SUGT1 REXO2 CCDC171 UGP2 FBXO28 WDR25 TBC1D7 ACTR6 RTN3 RPL13A MBD1 COX17 MR1 DPH5 SGCE OSBPL1A TMEM185A MVP COPZ1 COPS8 ELOB NFATC3 RSAD1 OS9 TRIM16 DLAT CHMP7 ACTR3 WDR81 PSMD6 CD320 SCFD1 ATP5MC2 SLC25A13 FBXW9 CAPZA2 NUMB HINT1 SUMF2 DENND2A TFPT RPL24 GANC MATR3 URGCP MRPL42 DLG2 CDKL3 NPIPB3 ADGRG1 CFL2 MPDU1 GPX4 ZNF706 ABHD17A TRPC4AP RPS11 AFG2B CCDC163 BRD9 SSB SLC12A9 ING2 WDR11 DBF4 PTP4A2 TMEM263 AIFM2 PDHX ZNF3 ADAM15 MAPKAP1 FANCI ROBO3 KIF13A ZNF407 KLC1 NKIRAS2 NIN TOX4 CLCN5 NME4 DAZAP2 AP1M1 ODF2L SNRPB SNCA RAD51C SERPINA3 LRRC23 TM9SF1 MRPL21 CDH11 FSD1L BEND6 CAMK1 SLC25A24 DHRS4L2 SNRPG RPS21 FUT8 GGA2 MYG1 ACAA1 SLC25A17 NOC4L KIAA0930 MCMDC2 PSMD4 ADAM17 DDX42 QTMAN KLHL7 GSTK1 RAD52 NFU1 MACROH2A1 ISCU STAT3 SF1 HNF1A HAUS8 GLOD4 PRMT5 GNPDA1 RPP40 ARHGEF4 NFATC2IP CSGALNACT2 TSPAN17 FAM13A HDAC8 CPSF6 WWOX ST3GAL5 ADK MRPL49 NPEPPS SRSF7 MAP3K13 TTYH2 MAP1LC3B TIMM10B UBOX5 CNTROB TMEM134 CYB5B RPL39L ARPC4 NDUFS8 PRR13 VGLL4 PDE4DIP MS4A6A ASCC2 TOM1 GID4 TIMCC MTIF2 GLT8D2 FMC1-LUC7L2 ATP5MJ GPS1 BCCIP TMEM108 ZNF449 SETDB1 GRSF1 C15orf40 CDIP1 RAB11FIP3 DMAC2 PJA1 PPOX RAB1A TNS2 BAD ZBTB37 SCARB2 TNIP2 THADA CALM3 AK1 SLC35A1 FBXW7 ADGRA3 EIF3M ZNF397 MTMR11 DOCK10 PUM2 HMBS SLIRP HEXA FXR1 IDH3A NAGA ANKRD36 MSL1 PLEKHB2 TRIT1 TMEM87A DRG1 SH3TC1 FAM120AOS TIA1 CCDC90B N4BP2L2 CTDSP2 ZNF737 PDXK TMBIM4 TXNDC15 FBXO22 TRABD PEDS1 COPE ALKBH7 CLDN11 KIF20B TCF4 RALGPS1 COA6 ASPH PDE6D TMEM123 RC3H2 HSDL2 APEX1 TMEM41A TNPO1 SYNE1 PPP1R7 NDUFB10 PDIA3 RPL12 HVCN1 MVB12B ECH1 NPHP3 YPEL1 MPPE1 GLYCTK TMEM132A VPS29 C9orf85 PGLS CBR4 DONSON RWDD1 CLNS1A CLINT1 USP4 TMEM161A ZNF333 STRADB FCHSD2 DDOST MTPN GSTZ1 VWA1 RPL18 PPIA RNF167 PPP2R3C STUB1 ZNF571 DDX19B UBA3 DDIT3 RAB6A TMUB2 PLGLB1 ZNF652 ARHGDIA FAM221A CD59 TAGLN2 ZNF483 PTK2 ARSA COBL RMP64 KLHL5 APRT SLC16A3 MCCC1 ANKRD46 ZNF385A CTNNAL1 GABARAPL1 H2BC15 JPT1 E2F5 UNKL MTUS1 SDCBP VPS50 MRPL50 RNF19B POLD2 SLMAP MFN1 AAAS TWF1 EEF1B2 BET1 NSMF INTS14 STX5 MOB4 RGS3 NIT1 KLHL36 ING4 GRAMD2B ATXN7L1 ECHDC1 TSSC4 VCF2 SEC24C UQCRC1 SRM CAPG LSM7 TYW2 IFT25 AP2M1 ZDHHC7 DHDDS SLC25A25 INSIG1 RDH13 TPCN2 GORASP1 PACS2 METTL22 CD81 HSP90AA1 RPL8 AQP1 SART3 RUNX1 KDM4C MOCS2 RIPK2 LUC7L3 MAT2B PSMD7 AP1B1 TRIR LGALS3BP STX10 ROMO1 BRD7 AUH ATP5F1D GMPS CBARP ZSCAN18 ELN TMEM205 BIN3 C22orf39 PIGP ZFP14 RPE YWHAB ARFRP1 LRRFIP2 SCYL1 APOBEC3F CTNS VAC14 FYRD1 GSR RPL19 RTKN SMOX RAPGEF6 BMPER TAF15 CIZ1 SUSD1 SKA2 GOLT1B SNRPN RPS10 TGOLN2 IFT27 CGGBP1 ABCD4 CDC42SE2 GGCT MRPL43 NFKBIA EHMT1 FMO5 RHOC BEX2 ARHGAP4 GET1 CD74 RBM39 CTSB IRAK1 TK1 CELF2 MAP2K6 CFAP298 LMNA PRR4 FASTKD4 CASK ZNF280D DLG1 CTDSPL2 MRPS12 MRPL24 NCOA1 VPS13A MAN2B1 CIBAR1 L3MBTL2 SEC13 CDV3 NAP1L1 MORF4L1 ZC3H14 COX11 RBBP4 VPS37A PIN1 NFAT5 NR1H2 NBPF10 ATG4A TMEM68 CAPN2 HNRNPAB DRG2
